Paper: PMC11331120
Gene lists read by software from the paper's tables and supplementary files (Rummagene). Names were converted to human gene symbols, whatever the organism studied; row order is not kept.

Column: pnas.2401217121.sd05.xlsx-Summary-Unnamed_1
Genes (508): CBLL2, KRABD5, NOAZFP, ZBTB35, ZNF10, ZNF100, ZNF101, ZNF106, ZNF107, ZNF112, ZNF114, ZNF117, ZNF12, ZNF121, ZNF124, ZNF132, ZNF133, ZNF134, ZNF135, ZNF136, ZNF138, ZNF14, ZNF140, ZNF141, ZNF142, ZNF143, ZNF146, ZNF148, ZNF154, ZNF155, ZNF157, ZNF16, ZNF160, ZNF165, ZNF169, ZNF17, ZNF174, ZNF175, ZNF177, ZNF18, ZNF180, ZNF181, ZNF182, ZNF184, ZNF185, ZNF189, ZNF19, ZNF195, ZNF197, ZNF2, ZNF20, ZNF200, ZNF202, ZNF205, ZNF207, ZNF208, ZNF211, ZNF212, ZNF213, ZNF214, ZNF215, ZNF217, ZNF219, ZNF22, ZNF221, ZNF222, ZNF223, ZNF224, ZNF225, ZNF226, ZNF227, ZNF229, ZNF23, ZNF230, ZNF232, ZNF233, ZNF234, ZNF235, ZNF236, ZNF239, ZNF24, ZNF248, ZNF25, ZNF250, ZNF251, ZNF253, ZNF254, ZNF256, ZNF257, ZNF26, ZNF260, ZNF263, ZNF264, ZNF266, ZNF267, ZNF268, ZNF273, ZNF274, ZNF275, ZNF276, ZNF277, ZNF28, ZNF280A, ZNF280B, ZNF280C, ZNF280D, ZNF281, ZNF282, ZNF283, ZNF284, ZNF285, ZNF286A, ZNF287, ZNF292, ZNF296, ZNF3, ZNF30, ZNF300, ZNF302, ZNF304, ZNF311, ZNF316, ZNF317, ZNF318, ZNF319, ZNF32, ZNF320, ZNF322, ZNF324, ZNF324B, ZNF326, ZNF329, ZNF331, ZNF333, ZNF334, ZNF335, ZNF337, ZNF33A, ZNF33B, ZNF34, ZNF341, ZNF343, ZNF345, ZNF346, ZNF347, ZNF35, ZNF350, ZNF354A, ZNF354B, ZNF354C, ZNF358, ZNF362, ZNF365, ZNF366, ZNF367, ZNF37A, ZNF382, ZNF383, ZNF384, ZNF385A, ZNF385B, ZNF385C, ZNF385D, ZNF391, ZNF394, ZNF395, ZNF396, ZNF397, ZNF398, ZNF404, ZNF407, ZNF408, ZNF41, ZNF410, ZNF414, ZNF415, ZNF416, ZNF417, ZNF418, ZNF419, ZNF420, ZNF423, ZNF425, ZNF426, ZNF428, ZNF429, ZNF43, ZNF430, ZNF431, ZNF432, ZNF433, ZNF436, ZNF438, ZNF439, ZNF44, ZNF440, ZNF441, ZNF442, ZNF443, ZNF444, ZNF445, ZNF446, ZNF449, ZNF45, ZNF451, ZNF454, ZNF460, ZNF461, ZNF462, ZNF467, ZNF468, ZNF469, ZNF470, ZNF471, ZNF473, ZNF474, ZNF479, ZNF48, ZNF480, ZNF483, ZNF484, ZNF485, ZNF486, ZNF487, ZNF488, ZNF490, ZNF491, ZNF492, ZNF493, ZNF496, ZNF497, ZNF500, ZNF501, ZNF502, ZNF503, ZNF506, ZNF507, ZNF510, ZNF511, ZNF512, ZNF512B, ZNF513, ZNF514, ZNF516, ZNF517, ZNF518A, ZNF518B, ZNF519, ZNF521, ZNF524, ZNF525, ZNF526, ZNF527, ZNF528, ZNF529, ZNF530, ZNF532, ZNF534, ZNF536, ZNF540, ZNF541, ZNF543, ZNF544, ZNF546, ZNF547, ZNF548, ZNF549, ZNF550, ZNF551, ZNF552, ZNF554, ZNF555, ZNF556, ZNF557, ZNF558, ZNF559, ZNF560, ZNF561, ZNF562, ZNF563, ZNF564, ZNF565, ZNF566, ZNF567, ZNF568, ZNF569, ZNF57, ZNF570, ZNF571, ZNF572, ZNF573, ZNF574, ZNF575, ZNF576, ZNF577, ZNF578, ZNF579, ZNF580, ZNF581, ZNF582, ZNF583, ZNF584, ZNF585A, ZNF585B, ZNF586, ZNF587, ZNF587B, ZNF589, ZNF592, ZNF593, ZNF594, ZNF595, ZNF596, ZNF597, ZNF598, ZNF599, ZNF600, ZNF605, ZNF606, ZNF607, ZNF608, ZNF609, ZNF610, ZNF611, ZNF613, ZNF614, ZNF615, ZNF616, ZNF618, ZNF619, ZNF620, ZNF621, ZNF622, ZNF623, ZNF624, ZNF625, ZNF626, ZNF627, ZNF628, ZNF629, ZNF630, ZNF638, ZNF639, ZNF641, ZNF644, ZNF646, ZNF648, ZNF649, ZNF652, ZNF653, ZNF654, ZNF655, ZNF658, ZNF66, ZNF660, ZNF662, ZNF664, ZNF665, ZNF667, ZNF668, ZNF669, ZNF670, ZNF671, ZNF672, ZNF674, ZNF675, ZNF676, ZNF677, ZNF678, ZNF679, ZNF680, ZNF681, ZNF682, ZNF683, ZNF684, ZNF687, ZNF688, ZNF689, ZNF69, ZNF691, ZNF692, ZNF695, ZNF696, ZNF697, ZNF699, ZNF7, ZNF70, ZNF700, ZNF701, ZNF703, ZNF704, ZNF705A, ZNF705B, ZNF705D, ZNF705G, ZNF706, ZNF707, ZNF708, ZNF709, ZNF71, ZNF710, ZNF711, ZNF713, ZNF714, ZNF716, ZNF717, ZNF718, ZNF721, ZNF723, ZNF724, ZNF726, ZNF727, ZNF728, ZNF729, ZNF730, ZNF732, ZNF735, ZNF736, ZNF737, ZNF738, ZNF74, ZNF740, ZNF746, ZNF747, ZNF749, ZNF750, ZNF75A, ZNF75D, ZNF76, ZNF761, ZNF763, ZNF764, ZNF765, ZNF766, ZNF768, ZNF77, ZNF770, ZNF771, ZNF772, ZNF773, ZNF774, ZNF775, ZNF776, ZNF777, ZNF778, ZNF780A, ZNF780B, ZNF782, ZNF783, ZNF784, ZNF785, ZNF786, ZNF787, ZNF789, ZNF79, ZNF790, ZNF791, ZNF792, ZNF793, ZNF799, ZNF8, ZNF80, ZNF800, ZNF804A, ZNF804B, ZNF805, ZNF808, ZNF81, ZNF813, ZNF814, ZNF816, ZNF821, ZNF823, ZNF827, ZNF829, ZNF83, ZNF830, ZNF831, ZNF835, ZNF836, ZNF837, ZNF839, ZNF84, ZNF841, ZNF843, ZNF844, ZNF845, ZNF846, ZNF85, ZNF850, ZNF852, ZNF853, ZNF860, ZNF862, ZNF865, ZNF878, ZNF879, ZNF880, ZNF883, ZNF888, ZNF891, ZNF90, ZNF91, ZNF92, ZNF93, ZNF98, ZNF99, ZNFX1
